Source: Rummagene, which extracts columns of genes from supplementary tables. Genes are given as human symbols even where the study used another organism, and not in the table's order.

Genes (16): B3GAT1, CCR4, CCR6, CCR7, CD14, CD19, CD27, CD28, CD38, CD4, CEACAM8, CXCR3, CXCR5, KLRB1, NCAM1, PTGDR2
Column: mmc1.docx-0-Protein_Name
Caption: Multimedia component 1

Genes (7): CCR4, CCR6, CCR7, CXCR3, CXCR5, IL7R, NCAM1
Column: mmc1.docx-0-Normalized_Name
Caption: Multimedia component 1

Paper: PMC9475263
